Paper: PMC12294337
Source: Rummagene, which extracts columns of genes from supplementary tables. Genes are given as human symbols even where the study used another organism, and not in the table's order.

Column: ijms-26-06634.nxml-Table_1-Sirtuin; ijms-26-06634.nxml-Table_2-Sirtuin
Genes (7): SIRT1 SIRT2 SIRT3 SIRT4 SIRT5 SIRT6 SIRT7
